Paper: PMC4956052
Source: Rummagene, which extracts columns of genes from supplementary tables. Genes are given as human symbols even where the study used another organism, and not in the table's order.

Column: pone.0159673.s002.docx-0-Protein
Caption: CCL3, CCL11, IFN-γ, b-FGF, LIF and MCSF were not altered between Tgm1–/–and wild-type skin (**S2 Table**)  Expression of other cytokines/chemokines in mouse skin.(DOCX)  Click here for additional data file
Genes (12): CCL11 CCL3 CSF1 IL10 IL13 IL15 IL18 IL3 IL4 IL6 IL9 LIF

Column: pone.0159673.s001.docx-0-Human
Caption: Waltham, MA were used for gene expression assays. The probes used are shown in **S1 Table**  Probe list for gene expression assay.(DOCX)  Click here for additional data file
Genes (29): AREG CAMP CCL1 CCL2 CCL20 CCL22 CSF2 CST3 CXCL1 CXCL10 CXCL2 CXCL9 DCD DEFB1 EGFR EREG GAPDH HBEGF IL1A IL1B LCN2 RNASE7 S100A7 S100A7A S100A8 S100A9 SLPI TNF WFDC12
